Paper: PMC6519901
Source: Rummagene, which extracts columns of genes from supplementary tables. Genes are given as human symbols even where the study used another organism, and not in the table's order.

Column: pone.0216666.s002.docx-0-Gene; pone.0216666.s001.docx-0-Gene
Caption: 4.47, 95%CI 1.09–18.30 for TT homozygotes, HR 2.55, 95%CI 1.25–5.21 for CC homozygotes, respectively, **S2 Table**  Association of all evaluated SNPs with overall survival of all colorectal cancer patients (n = 672) and overall and event-free survival among patients without distant metastasis at the time of diagnosis (M = 0, n = 494).(DOCX)  Click here for additional data file
Genes (5): MUC1 MUC6 B3GNT6 MUC2 MUC4
